Paper: PMC12464854
Source: Rummagene, which extracts columns of genes from supplementary tables. Genes are given as human symbols even where the study used another organism, and not in the table's order.

Column: v1.xml-TABLE_1-Gene_symbol
Genes (39): ADD1, AHSG, AMPD2, AP3D1, APOC1, ASMTL, BIN2, CES1, CFI, CHST5, ENDOU, ENO3, EPS15L1, EPS8L1, FCGBP, FREM3, GPLD1, GTPBP1, HMGN3, HNRNPM, IPO5, METAP1, MMP25, MUC16, NASP, NUDT1, PEA15, PICALM, PIWIL2, PRRC2C, PSMB9, RBP4, RELCH, RNASEH2B, RPL28, RTCB, SDCBP, TAX1BP3, THOP1
